Gene lists read by software from the paper's tables and supplementary files (Rummagene). Names were converted to human gene symbols, whatever the organism studied; row order is not kept.

Genes (752): A1CF, ABCA5, ABCC1, ACACA, ACACB, ACADSB, ACO1, ACP5, ACSF2, ACSL1, ACSL3, ACSL4, ACSL5, ACSL6, ACSM3, ACTR2, ACVR1B, ACYP2, ADAM22, ADAM23, ADAMTS12, ADM, AEBP2, AGPAT3, AGPS, AHCTF1, AHDC1, AHR, AIF1, AIFM2, AIMP2, AKR1C1, AKR1C2, AKR1C3, ALOX12, ALOX12B, ALOX15, ALOX15B, ALOX5, ALOX5AP, ALOXE3, AMN, ANK1, ANO6, ANXA3, AOAH, AOC1, AP4S1, AP5S1, APOLD1, APOM, AQP3, AQP5, AQP8, ARFRP1, ARG2, ARHGEF10, ARIH2, ARL4D, ARNT, ARR3, ASF1A, ASMTL, ATF3, ATF4, ATG13, ATG16L1, ATG3, ATG4D, ATG5, ATG7, ATM, ATP5MC3, ATP8B1, ATPAF2, AURKB, AZI2, BACH1, BAP1, BAX, BCAT2, BECN1, BICD1, BID, BLOC1S1, BMP7, BNIP3, BPHL, BRCA2, BRD2, BRD7, BRPF1, BTD, BTG1, C10orf88, C1orf50, C1orf54, C6orf62, CALR, CAMKK2, CANX, CAPN3, CAPZB, CARS1, CASP4, CBS, CCDC28B, CCDC6, CCL15, CD44, CD82, CDC27, CDC42, CDC5L, CDCA3, CDKN1C, CDKN2A, CDO1, CDV3, CEBPG, CELSR2, CFL1, CFLAR, CGAS, CHAC1, CHMP5, CHMP6, CHP1, CHST5, CIAO1, CIDEB, CIRBP, CISD1, CKB, CLASRP, CLCN7, CLDN10, CLEC1B, CLN5, CLTRN, COL2A1, COL8A2, COQ2, COX4I2, CP, CPA2, CPEB1, CPT1A, CRYAB, CS, CST7, CTH, CTSB, CTSG, CTSK, CUL5, CYB5R1, CYBB, CYFIP2, CYGB, CYP1A2, CYP2E1, CYP4F8, CYTH2, DALRD3, DAO, DBR1, DCAF10, DCAF7, DCLRE1C, DCTN3, DCTN4, DCUN1D2, DDIT3, DDR2, DDX39B, DESI1, DHX29, DIAPH2, DIS3, DLD, DMBT1, DNAJB6, DNAJC16, DNASE1L1, DOCK1, DPEP1, DPH5, DPP4, DRC8, DST, DTWD1, DTX4, DUOX1, DUOX2, EBP, ECPAS, EDAR, EEF1D, EEF1E1, EFNA5, EFNB3, EGFR, EGLN2, EGR1, EIF1, EIF3M, EIF5B, ELANE, ELAVL1, ELOVL5, EMC2, EML3, ENDOD1, ENPP4, EPAS1, EPHB4, ERAP1, ERCC4, ERN1, F13A1, FADS1, FADS2, FAM13A, FAM89B, FANCD2, FAR1, FBXL4, FBXO9, FBXW7, FDFT1, FEM1B, FGFR1, FKBP11, FLII, FLT3, FMO5, FOXO4, FTH1, FTL, FTMT, G6PD, GABARAPL1, GABARAPL2, GADD45G, GALT, GAS7, GBF1, GCH1, GCLC, GCLM, GGA3, GID4, GIMAP5, GJA1, GLB1, GLP1R, GLS2, GLTP, GNA11, GOSR2, GOT1, GPAT4, GPR12, GPR153, GPX4, GRIA3, GRK4, GSK3B, GSN, GSS, GSTM4, GSTZ1, H2AX, HAMP, HDDC3, HEATR3, HEMK1, HFE, HIF1A, HILPDA, HK1, HMCES, HMGB1, HMGCR, HMOX1, HNRNPM, HOOK1, HPS4, HPX, HRAS, HSBP1, HSPA9, HSPB1, HSPD1, HTR4, HYI, ICA1, ID2, IDH1, IDO1, IER3IP1, IFNA1, IFNA10, IFNA13, IFNA14, IFNA16, IFNA17, IFNA2, IFNA21, IFNA4, IFNA5, IFNA6, IFNA7, IFNA8, IFNG, IFT27, IGLL1, IKBKE, IL10RB, IL1B, IL27RA, IL6, INF2, INSIG1, INTS2, INTS3, IQCK, IREB2, IRGQ, ISG15, ITGA4, ITPKC, JUN, KANK1, KCNA4, KCNN1, KCTD15, KDM4B, KDM5A, KDM5C, KDM6B, KEAP1, KIF22, KIZ, KLF2, KLHL20, KLHL5, KMT2D, KRAS, KRIT1, LAMTOR2, LCE2C, LCN2, LGALS1, LGALS8, LGMN, LIFR, LIG3, LMBR1L, LONP1, LONP2, LPCAT3, LPIN1, LPIN2, LYRM1, LYRM2, MAGT1, MAOA, MAP1LC3A, MAP1LC3B, MAP1LC3C, MAP3K11, MAP3K14, MAP4, MAP7, MAPK1, MAPK14, MAPK3, MAPK8, MAPK9, MAPKAPK2, MAX, MCL1, MCM3AP, MDM2, MDM4, MED14, MED22, METTL14, MFN2, MFSD11, MIB1, MIB2, MICA, MICU1, MID1, MID2, MIOX, MLLT1, MMD, MMRN1, MPG, MPO, MR1, MRPL23, MS4A1, MS4A2, MT1G, MT2A, MTAP, MTCH1, MTDH, MTERF1, MTERF4, MTHFS, MTMR12, MX2, MXD1, MXD4, MXRA8, MYB, MYCN, MYCT1, MYLIP, MYO15B, MYO9B, NAGA, NCOA4, NCOR1, NCOR2, NDE1, NDRG1, NDRG3, NFE2L2, NFS1, NFYA, NME3, NME5, NMU, NNT, NOCT, NOTCH2, NOX1, NOX3, NOX4, NOX5, NQO1, NR1D1, NR1D2, NR2C1, NRAS, NT5M, NTHL1, NUDT2, NUDT3, NUDT6, OBSL1, OR1F1, ORAI2, OSBPL9, OSGIN2, OSTF1, OTUB1, PAFAH1B2, PAM16, PANX1, PAQR3, PAQR4, PCBP1, PCBP2, PCGF2, PCIF1, PDXK, PEA15, PEBP1, PEX1, PEX10, PEX12, PEX2, PEX3, PEX6, PGD, PGLS, PGM3, PGRMC1, PHF21A, PHF8, PHKA2, PHKG2, PICALM, PIEZO1, PIGN, PIK3CA, PIK3R3, PITPNC1, PLEKHM1, PLK1, PLPPR3, PNO1, PNPLA4, POLR2D, POLR2F, POM121L12, POR, PPARG, PPBP, PPIA, PPIP5K1, PPP1R12A, PRG2, PRKAA1, PRKAA2, PRKCA, PRNP, PROM2, PRRC2C, PSAP, PSG9, PSIP1, PSPH, PSRC1, PTCRA, PTEN, PTGS2, PTH2R, PTPN6, PURA, PXDN, QSOX1, RAB27A, RAB2A, RAB4A, RAD1, RANBP17, RAPGEF2, RASGRP2, RBM25, RBMS1, RC3H2, RDX, RECQL, REG3A, RET, REX1BD, RFC5, RHOB, RHOBTB1, RIPOR2, RMND1, RMND5B, RNASE2, RNASE3, RNASE6, RNF40, RPAP1, RPL10L, RPL14, RPL18, RPL18A, RPL27A, RPL28, RPL29, RPL7, RPL8, RPS28, RPS3A, RPS6KA2, RRBP1, RSRC1, SAP30L, SAT1, SAT2, SCMH1, SCP2, SCYL3, SDAD1, SDHAF1, SECISBP2L, SEL1L3, SENP2, SFI1, SGF29, SGSM2, SH3BGR, SH3D19, SIRT1, SIRT3, SIVA1, SKAP2, SLC11A1, SLC11A2, SLC1A5, SLC24A3, SLC25A28, SLC35A3, SLC38A1, SLC39A14, SLC39A4, SLC39A7, SLC39A8, SLC3A2, SLC40A1, SLC49A3, SLC7A11, SLC7A8, SMAD3, SMAD7, SMG7, SMG9, SMPD1, SNCA, SNRPE, SNX4, SNX5, SOCS1, SPATA7, SQLE, SRPK2, SRR, SRSF7, SSBP2, ST3GAL2, STEAP3, STING1, SUMO3, SUN1, SUPT6H, SUPT7L, SYNE3, TAC3, TADA2A, TADA3, TAF12, TAF1A, TAF9B, TAFAZZIN, TAX1BP1, TBC1D8, TBC1D9B, TBK1, TBXA2R, TCF3, TCF7L1, TDG, TENT4A, TF, TFR2, TFRC, TGFB1, TGFBR1, THAP4, THRA, TIMM9, TIMP1, TLR4, TMCO6, TMEM120B, TMEM134, TMEM160, TMEM254, TMEM8B, TMPRSS15, TMPRSS6, TMSB15A, TNFAIP3, TNFRSF14, TNFRSF25, TOGARAM1, TOR1AIP1, TOR2A, TP53, TPD52, TPM4, TRAF3IP3, TRAM1, TREX1, TRIB3, TRIM21, TRIM26, TRIM46, TRIM52, TRIOBP, TSC1, TSPAN5, TSR1, TTPA, TUBAL3, TWF2, TXNRD1, UBE2D4, UBE2Z, UBFD1, UGGT2, ULK1, ULK2, UNC5B, UPF1, USE1, USP11, USP34, USP7, UTP20, VDAC2, VDAC3, VGF, VWF, WARS2, WDR45, WEE1, WIPI1, WIPI2, WIZ, WNK1, WWC1, WWTR1, XRCC2, XRCC4, YAP1, YPEL1, YTHDC2, YY1AP1, ZC2HC1A, ZCCHC24, ZDHHC18, ZEB1, ZFYVE26, ZHX3, ZMYM4, ZNF117, ZNF133, ZNF142, ZNF16, ZNF177, ZNF232, ZNF248, ZNF250, ZNF318, ZNF32, ZNF33B, ZNF394, ZNF43, ZNF451, ZNF473, ZNF492, ZNF571, ZNF589, ZNF614, ZNF669, ZNF74, ZNF91, ZNF93
Column: 41598_2025_17288_MOESM1_ESM.xlsx-Table_S1_List_of_18_Programmed-Unnamed_8

Genes (294): ABCA2, ABCB9, ACD, ACP2, ACP5, ADGRE2, ADRB2, AGA, AKTIP, ANKFY1, AP1B1, AP1G1, AP1M1, AP1M2, AP1S1, AP1S2, AP1S3, AP3B1, AP3B2, AP3D1, AP3M1, AP3M2, AP3S1, AP3S2, AP4B1, AP4E1, AP4M1, AP4S1, ARF1, ARL8B, ARRB1, ARSA, ARSB, ARSG, ASAH1, ATG14, ATP10B, ATP13A2, ATP6AP1, ATP6V0A1, ATP6V0A2, ATP6V0A4, ATP6V0B, ATP6V0C, ATP6V0D1, ATP6V0D2, ATP6V1H, BECN2, BLK, BLOC1S1, BLOC1S2, BORCS5, BORCS6, BTK, CBL, CCL14, CD164, CD300A, CD63, CD68, CD81, CD84, CDX2, CHGA, CHMP5, CLN3, CLN5, CLNK, CLTA, CLTB, CLTC, CLTCL1, CLU, CORO1A, CPLX2, CTNS, CTSA, CTSB, CTSC, CTSD, CTSE, CTSF, CTSG, CTSH, CTSK, CTSL, CTSO, CTSS, CTSV, CTSW, CTSZ, DEF8, DENND3, DNAJC6, DNASE2, DNASE2B, DNM2, EHD3, ENTPD4, FER, FERRY3, FES, FGR, FLCN, FOXF1, FTH1, FTL, FUCA1, GAA, GAB2, GALC, GALNS, GATA2, GBA1, GCC2, GGA1, GGA2, GGA3, GLA, GLB1, GM2A, GNPTAB, GNPTG, GNS, GPRASP1, GUSB, HDAC6, HEXA, HEXB, HGS, HGSNAT, HMGXB4, HMOX1, HOOK1, HOOK2, HOOK3, HPS6, HSPA8, HYAL1, IDS, IDUA, IFT46, IGF2R, IL13, IL13RA2, IL4, IL4R, KIF13A, KIF1B, KIT, KXD1, LAMP1, LAMP2, LAMP3, LAMTOR1, LAMTOR4, LAMTOR5, LAPTM4A, LAPTM4B, LAPTM5, LAT, LAT2, LGALS9, LGMN, LIPA, LRRK2, LYN, LYST, M6PR, MAN2B1, MANBA, MAP1LC3A, MAP6, MCOLN1, MFSD8, MGRN1, MILR1, MRGPRX2, MT3, MTCH1, MTM1, MYH9, MYO7A, NAGA, NAGLU, NAGPA, NAPSA, NAT8, NCOA4, NDEL1, NEDD4, NEU1, NPC1, NPC2, NR4A3, P2RX7, PCDHGA3, PCSK9, PDPK1, PIK3C3, PIK3CD, PIK3CG, PIP4K2A, PIP4K2B, PIP4P1, PLA2G15, PLA2G3, PLEKHM1, PLEKHM2, PPT1, PPT2, PRICKLE1, PSAP, PSAPL1, PTGDR, PTGDS, RAB12, RAB14, RAB20, RAB34, RAB39A, RAB3A, RAB7A, RAC2, RASGRP1, RBSN, RHOB, RILP, RNF128, RUBCNL, S100A13, SCARB2, SCGB1D1, SCYL2, SGSH, SH3BP4, SH3GL2, SLC11A1, SLC11A2, SLC17A5, SLC7A8, SLURP1, SMPD1, SNAP23, SNAPIN, SNX16, SNX27, SNX4, SORL1, SORT1, SPAG9, SPHK2, SPNS1, SPTBN5, SQSTM1, SRPX, STX8, STXBP1, STXBP2, SUMF1, SYK, SYT7, SYTL4, TCIRG1, TFEB, TGFBRAP1, TMEM106B, TMEM175, TPP1, TRAK1, TSG101, TSLIG3A, TXNDC5, UBE2Z, UNC13D, USE1, VAMP2, VAMP7, VAMP8, VIPAS39, VPS11, VPS16, VPS18, VPS33A, VPS33B, VPS39, VPS41, VPS4A, VPS4B, VPS51, VPS52, VPS53, VPS54, ZFYVE16
Column: 41598_2025_17288_MOESM1_ESM.xlsx-Table_S1_List_of_18_Programmed-Unnamed_10

Genes (1674): AAAS, AATF, ABCA7, ABCB1, ABCC2, ABCC5, ABHD10, ABL1, ABRAXAS2, ACD, ACTR1A, ACTR8, ACVR1, ACVR1B, ACYP1, ADAM17, ADAM22, ADAMTS1, ADCK2, ADCY6, ADGB, ADGRE5, ADGRG6, ADH4, ADM5, AFAP1, AFAP1L2, AFDN, AGFG1, AGPAT3, AHCTF1, AHI1, AIF1, AJUBA, AKAP13, AKAP8, AKAP8L, AKAP9, AKIRIN2, AKT1, ALKBH1, ALMS1, AMD1, ANAPC1, ANAPC10, ANAPC11, ANAPC13, ANAPC15, ANAPC16, ANAPC2, ANAPC4, ANAPC5, ANAPC7, ANGEL2, ANK3, ANKLE2, ANKRD10, ANKRD17, ANKRD18A, ANKRD36, ANKRD40, ANLN, ANP32B, ANP32E, ANTXR1, ANXA1, AOC2, AOC3, AP3D1, AP4B1, APC, APEX1, APEX2, APP, ARGLU1, ARHGAP11B, ARHGAP19, ARHGAP42, ARHGDIB, ARHGEF10, ARHGEF2, ARHGEF39, ARHGEF7, ARID3A, ARL4A, ARL6IP1, ARL8A, ARMC1, ARPP19, ARTN, ASCL1, ASF1B, ASIP, ASNS, ASPHD2, ASPM, ASXL1, ATAD2, ATF2, ATF7IP, ATL2, ATM, ATR, ATRIP, ATRX, ATXN1L, AURKA, AURKAIP1, AURKB, AURKC, AZI2, B4GALT1, B9D2, BABAM1, BABAM2, BACH1, BAG3, BAIAP2, BANF1, BARD1, BAX, BBS2, BBS4, BCAT1, BCL2, BCL2L1, BCLAF1, BECN1, BHLHE40, BID, BIN3, BIRC2, BIRC3, BIRC5, BIRC6, BIRC7, BIVM, BLM, BMI1, BMP2, BMP4, BMP7, BOD1, BOD1L2, BORA, BRCA1, BRCA2, BRCC3, BRD4, BRD7, BRD8, BRINP1, BRINP2, BRINP3, BRIP1, BRSK2, BTBD3, BTC, BTG2, BTG3, BTG4, BTNL9, BTRC, BUB1, BUB1B, BUB3, C2orf69, C3orf62, C4A, C4BPB, C6, CACUL1, CADM1, CADPS, CALD1, CALM1, CALM2, CALM3, CAMK2A, CAMK2D, CAMK2G, CAPN7, CAPS, CARM1, CASP2, CASP3, CASP8AP2, CAV2, CBX3, CBX5, CCAR2, CCDC107, CCDC14, CCDC150, CCDC180, CCDC8, CCDC88A, CCDC90B, CCN4, CCNA1, CCNA2, CCNB1, CCNB2, CCNB3, CCND1, CCND2, CCND3, CCNE1, CCNE2, CCNF, CCNG1, CCNG2, CCNH, CCNK, CCNY, CCP110, CCSAP, CD24, CD28, CD2AP, CDC123, CDC14A, CDC14B, CDC16, CDC20, CDC23, CDC25A, CDC25B, CDC25C, CDC26, CDC27, CDC34, CDC42, CDC42EP1, CDC42EP4, CDC45, CDC5L, CDC6, CDC7, CDC73, CDCA2, CDCA3, CDCA5, CDCA7, CDCA7L, CDCA8, CDH13, CDH24, CDK1, CDK10, CDK11A, CDK11B, CDK13, CDK14, CDK2, CDK20, CDK3, CDK4, CDK5RAP2, CDK5RAP3, CDK6, CDK7, CDK9, CDKL5, CDKN1A, CDKN1B, CDKN1C, CDKN2A, CDKN2AIP, CDKN2B, CDKN2C, CDKN2D, CDKN3, CDR2, CDT1, CENPA, CENPC, CENPE, CENPF, CENPH, CENPI, CENPK, CENPL, CENPM, CENPN, CENPO, CENPP, CENPQ, CENPS, CENPT, CENPU, CENPV, CENPW, CENPX, CEP126, CEP131, CEP135, CEP152, CEP164, CEP192, CEP250, CEP290, CEP350, CEP41, CEP55, CEP57, CEP57L1, CEP63, CEP70, CEP72, CEP76, CEP78, CEP85, CERS6, CETN1, CETN2, CETN3, CFAP90, CFD, CFH, CFLAR, CHAF1A, CHAF1B, CHAMP1, CHEK1, CHEK2, CHFR, CHML, CHMP1A, CHMP1B, CHMP2A, CHMP2B, CHMP3, CHMP4A, CHMP4B, CHMP4C, CHMP5, CHMP6, CHMP7, CIB1, CIITA, CIP2A, CIT, CKAP2, CKAP2L, CKAP5, CKS1B, CKS2, CLASP1, CLASP2, CLIP1, CLSPN, CLTC, CLTCL1, CNEP1R1, CNIH4, CNN2, CNOT1, CNOT10, CNOT11, CNOT12, CNOT2, CNOT3, CNOT4, CNOT6, CNOT6L, CNOT7, CNOT8, CNOT9, CNTRL, CNTROB, COASY, COL7A1, COP1, COQ9, CPAP, CPLANE1, CPNE8, CRADD, CREBBP, CREBRF, CREBZF, CRK, CRLF3, CRLS1, CRYBA1, CSGALNACT1, CSNK1A1, CSNK1D, CSNK1E, CSNK2A1, CSNK2A2, CTC1, CTCF, CTDNEP1, CTDP1, CTDSP1, CTDSP2, CTDSPL, CTNNA1, CTNNB1, CTNND1, CTR9, CTSD, CUL1, CUL2, CUL3, CUL4A, CUL4B, CUL5, CUL7, CUL9, CWC15, CXCL14, CYB5R2, CYLD, CYP1A1, CYTH2, CYTH3, DACT1, DAPK3, DBF4, DBF4B, DCAF16, DCAF7, DCLRE1A, DCP1A, DCTN1, DCTN2, DCTN3, DCTN6, DCUN1D3, DDB1, DDIAS, DDX3X, DEK, DEPDC1, DEPDC1B, DEPDC7, DET1, DEXI, DGKZ, DHFR, DHFR2, DHX8, DIAPH3, DIS3, DIS3L2, DKC1, DLG1, DLG5, DLGAP5, DMRT1, DMXL2, DNA2, DNAJA1, DNAJB1, DNAJB4, DNAJB6, DNAJB9, DNAJC3, DNAJC6, DNM2, DNMT3A, DONSON, DR1, DRD3, DSCC1, DSN1, DSP, DTL, DTYMK, DUSP1, DUSP12, DUSP3, DUSP4, DYNC1H1, DYNC1I2, DYNC1LI1, DYNC1LI2, DYNLL1, DYNLT1, DYNLT3, DYRK1A, DZIP3, E2F1, E2F2, E2F3, E2F4, E2F5, E2F6, E2F7, E2F8, E4F1, EBI3, ECD, ECT2, EDN1, EDN3, EFHC1, EGF, EGFR, EIF2A, EIF2S1, EIF4E, EIF4EBP1, EIF4EBP2, ELP3, EMD, EML1, EML4, EMP1, ENOSF1, ENSA, ENTPD5, ENTREP3, EP300, EPGN, EPS8, ERCC2, ERCC3, ERCC4, ERCC6L, EREG, ERN2, ESCO2, ESD, ESPL1, EXO1, EXTL2, EYA1, EZH2, FADD, FAM110A, FAM111B, FAN1, FANCA, FANCD2, FANCG, FANCI, FAP, FBXL15, FBXL20, FBXL7, FBXO31, FBXO43, FBXO5, FBXO7, FBXW11, FBXW5, FEN1, FER, FGA, FGF10, FGF13, FGF2, FGF8, FHL1, FIGN, FLAD1, FLNA, FOXA1, FOXC1, FOXK2, FOXM1, FOXN3, FOXO4, FRS2, FRZB, FSD1, FXR1, FYN, FZD3, FZD9, FZR1, G0S2, G2E3, G3BP1, GABPB1, GADD45A, GADD45B, GADD45G, GADD45GIP1, GAS1, GAS2L1, GAS2L3, GAS6, GATA2, GBF1, GCLM, GDF15, GDNF, GEM, GEN1, GFI1, GIGYF2, GINS1, GINS2, GINS3, GINS4, GLI1, GML, GMNN, GNB1, GOLGA2, GOLGA8A, GOLGA8B, GOLT1A, GOLT1B, GON7, GORASP1, GOT1, GPNMB, GPR132, GPSM2, GRK6, GRPEL1, GSE1, GSK3B, GSPT1, GTF3C4, GTPBP8, GTSE1, H2AX, HASPIN, HAUS1, HAUS2, HAUS3, HAUS4, HAUS5, HAUS6, HAUS7, HAUS8, HCFC1, HDAC1, HDAC2, HECA, HELLS, HEPACAM2, HERPUD2, HES1, HGF, HIF1A, HINFP, HINT3, HIPK2, HJURP, HLA-DOA, HLA-DRA, HMG20B, HMGA2, HMGB2, HMGB3, HMGCR, HMMR, HNF4A, HORMAD1, HOXA10, HOXB4, HP1BP3, HPS4, HRAS, HRH1, HS2ST1, HSD17B11, HSF2, HSP90AA1, HSPA13, HSPA1L, HSPA2, HSPA8, HSPB8, HTT, HUS1, HUS1B, ID2, ID4, IDI2, IDO1, IFIT1, IFIT2, IFNAR1, IGF1, IGF2, IL1A, IL1B, IL6, ILF2, INCENP, INHBA, INO80, INPP5K, INS, INSIG2, INSM1, INSR, INTS13, INTS3, INTS7, INTS8, IQGAP3, ITGB1, ITGB3BP, ITPR1, IVNS1ABP, JADE1, JADE2, JAG2, JMJD1C, JPT1, JTB, KANK2, KANSL1, KAT14, KAT2A, KAT2B, KATNA1, KATNB1, KATNBL1, KBTBD2, KCNA5, KCNC4, KCNH5, KCTD2, KCTD9, KDM4A, KDM5B, KDM8, KHDRBS1, KIAA0586, KIAA1586, KIF11, KIF14, KIF15, KIF18A, KIF18B, KIF20A, KIF20B, KIF22, KIF23, KIF25, KIF2A, KIF2B, KIF2C, KIF3B, KIF4A, KIF4B, KIF5B, KIFC1, KIFC2, KLF11, KLF6, KLF9, KLHDC9, KLHL13, KLHL21, KLHL22, KLHL42, KLHL9, KMT5A, KMT5B, KNL1, KNSTRN, KNTC1, KPNA2, KPNB1, KRAS, L3MBTL1, LARP1, LARP7, LATS1, LATS2, LBR, LCMT1, LENG8, LIG1, LIN37, LIN52, LIN54, LIN9, LIPH, LIX1L, LMLN, LMNA, LMNB1, LMNB2, LMO4, LNP1, LNPEP, LNPK, LONP1, LPIN1, LPP, LRIF1, LRIG1, LRP5, LRRC17, LRRCC1, LSM10, LSM11, LTBP2, LTBP3, LTN1, LTO1, LUC7L3, LYAR, LYRM7, LZTS2, MACF1, MAD1L1, MAD2L1, MAD2L1BP, MAD2L2, MAEA, MAGI2, MAN1A2, MAP10, MAP2K6, MAP3K2, MAP4, MAP9, MAPK13, MAPRE1, MAPRE2, MAPRE3, MARK4, MASTL, MATN2, MAU2, MAX, MBD1, MBD4, MBOAT1, MCIDAS, MCM10, MCM2, MCM3, MCM4, MCM5, MCM6, MCM7, MCM8, MCMBP, MCPH1, MDC1, MDM2, MDM4, ME3, MED31, MELK, MEN1, MEPCE, MET, MGAT2, MID1, MIIP, MIS12, MIS18A, MIS18BP1, MISP, MITD1, MITF, MKI67, MLLT6, MNAT1, MND1, MNT, MNX1, MOGAT2, MORF4L2, MPLKIP, MRE11, MRI1, MRPL19, MRPL36, MRPS18B, MRPS2, MSH2, MSL1, MTBP, MTCL1, MTCL2, MTPN, MTSS1, MTURN, MUC1, MYBL2, MYC, MYCBP2, MYH10, MYO16, MZF1, MZT1, NAA50, NAB1, NABP1, NABP2, NACC2, NAE1, NANOS1, NASP, NBN, NBPF10, NCAPD2, NCAPD3, NCAPG, NCAPG2, NCAPH, NCOA3, NCOA5, NCS1, NDC1, NDC80, NDE1, NDEL1, NDUFAF6, NEDD1, NEDD9, NEIL3, NEK1, NEK11, NEK2, NEK3, NEK4, NEK6, NEK7, NEK9, NES, NEUROG1, NFE2L2, NFIA, NFIB, NFIC, NFYA, NHERF1, NIN, NINL, NIPBL, NKTR, NKX3-1, NLE1, NLRC4, NLRP2, NMB, NME6, NNMT, NOLC1, NOS1, NPAT, NPM1, NPM2, NR3C1, NR5A2, NRDC, NSL1, NSMCE2, NSUN2, NSUN3, NT5DC1, NUCKS1, NUDC, NUDT4, NUF2, NUFIP2, NUMA1, NUP107, NUP133, NUP153, NUP155, NUP160, NUP188, NUP205, NUP210, NUP214, NUP35, NUP37, NUP43, NUP50, NUP54, NUP58, NUP62, NUP85, NUP88, NUP93, NUP98, NUSAP1, OBSL1, ODF2, OFD1, OGT, OIP5, OIT3, OLR1, OPN3, OPTN, ORC1, ORC2, ORC3, ORC4, ORC5, ORC6, OSBPL6, OSER1, OSGIN2, OTULIN, OVOL1, PAFAH1B1, PAK1, PAK1IP1, PAK2, PAK3, PAK4, PAK5, PAK6, PANK2, PARD3, PARP3, PASK, PATJ, PAX6, PBK, PBRM1, PBX1, PCBP4, PCDH7, PCDHGA5, PCED1A, PCF11, PCID2, PCM1, PCNA, PCNT, PDCD6IP, PDGFA, PDGFB, PDGFRB, PDPN, PDS5A, PDS5B, PDXP, PET117, PHB2, PHF13, PHF8, PHIP, PHLDA1, PHOSPHO2, PHOX2B, PHTF1, PHTF2, PIBF1, PID1, PIDD1, PIF1, PIK3CD, PILRB, PIM1, PIM2, PIM3, PIMREG, PIN1, PINX1, PKD1, PKD2, PKIA, PKMYT1, PKN1, PKN2, PKNOX1, PLAG1, PLAGL1, PLAU, PLCB1, PLCXD1, PLIN3, PLK1, PLK2, PLK3, PLK4, PLK5, PLRG1, PLS3, PMEPA1, PMF1, PML, PMS1, PNN, PNPT1, POC1A, POGLUT2, POGZ, POLA1, POLA2, POLD1, POLD2, POLD3, POLD4, POLE, POLE2, POLK, POLQ, POLR1A, POLR1B, POM121, POM121C, POMZP3, PPAT, PPM1D, PPP1CA, PPP1CB, PPP1CC, PPP1R10, PPP1R12A, PPP1R12B, PPP1R1C, PPP1R2, PPP1R9B, PPP2CA, PPP2CB, PPP2R1A, PPP2R1B, PPP2R2A, PPP2R2D, PPP2R3B, PPP2R5A, PPP2R5B, PPP2R5C, PPP2R5D, PPP2R5E, PPP3CA, PPP5C, PPP6C, PPP6R3, PRC1, PRCC, PRDM5, PRIM1, PRIM2, PRKACA, PRKAR2B, PRKCA, PRKCB, PRKCQ, PRKD2, PRKDC, PRMT1, PRMT2, PRMT5, PRPF38A, PRPSAP1, PRR11, PRR16, PRR5, PSEN1, PSMA1, PSMA2, PSMA3, PSMA4, PSMA5, PSMA6, PSMA7, PSMA8, PSMB1, PSMB10, PSMB11, PSMB2, PSMB3, PSMB4, PSMB5, PSMB6, PSMB7, PSMB8, PSMB9, PSMC1, PSMC2, PSMC3, PSMC4, PSMC5, PSMC6, PSMD1, PSMD10, PSMD11, PSMD12, PSMD13, PSMD14, PSMD2, PSMD3, PSMD4, PSMD5, PSMD6, PSMD7, PSMD8, PSMD9, PSME1, PSME2, PSME3, PSME4, PSMF1, PSMG2, PSMG3, PSRC1, PTAR1, PTCH1, PTEN, PTGER3, PTMS, PTP4A1, PTPA, PTPN11, PTPN3, PTPN6, PTPN9, PTTG1, PTTG2, PWP1, PYM1, QRICH1, RAB11A, RAB1A, RAB23, RAB3A, RAB8A, RACGAP1, RAD1, RAD17, RAD18, RAD21, RAD51, RAD51AP1, RAD51B, RAD51C, RAD54L, RAD9A, RAD9B, RAE1, RAN, RANBP1, RANBP2, RANGAP1, RAP1GAP, RASA1, RASGEF1A, RB1, RBBP4, RBBP8, RBL1, RBL2, RBM38, RBM8A, RBX1, RCAN1, RCBTB2, RCC1, RCC2, RCCD1, RDH11, RDX, RECQL4, RECQL5, REEP1, REEP3, REEP4, RERE, REXO2, RFC2, RFC3, RFC4, RFC5, RFWD3, RGCC, RGS14, RGS3, RHEB, RHNO1, RHOA, RHOBTB3, RHOU, RHPN1, RIDA, RING1, RINT1, RMI1, RMI2, RNASE6, RNASE7, RNASEH2B, RNF113A, RNF126, RNF141, RNF2, RNF20, RNF32, RNF40, RNF8, RNPC3, RNPS1, RPA1, RPA2, RPA3, RPA4, RPL13A, RPRM, RPS27, RPS27A, RPS27L, RPS3, RPS6, RPS6KB1, RRM1, RRM2, RRP1, RRP1B, RRS1, RSRC2, RSRP1, RTEL1, RUMY2, RUNX1, RUVBL1, SAC3D1, SACK1D, SAE1, SAP30, SAP30BP, SAPCD2, SAXO6, SBDS, SCRIB, SDC1, SDCBP, SDCCAG8, SEC13, SEC62, SEH1L, SELENON, SEM1, SENP2, SEPHS1, SERPINA2, SERPINB3, SERTAD2, SETDB2, SETMAR, SFI1, SFN, SFPQ, SGCD, SGO1, SGO2, SH2B1, SH3BP4, SH3GL2, SHC1, SHCBP1, SHTN1, SIK1, SIN3A, SINHCAF, SIRT1, SIRT2, SIRT7, SKA1, SKA2, SKA3, SKP1, SKP2, SLBP, SLC17A2, SLC22A3, SLC25A15, SLC25A27, SLC25A36, SLC34A1, SLC38A2, SLC39A10, SLC44A2, SLC6A4, SLF1, SLF2, SLFN11, SLTM, SMAD2, SMAD3, SMAD4, SMARCA4, SMARCB1, SMARCD1, SMARCD3, SMC1A, SMC1B, SMC2, SMC3, SMC4, SMC5, SMTN, SNRPB2, SNUPN, SNX18, SNX33, SNX9, SOCS2, SORL1, SOS1, SOX4, SP1, SPAG5, SPAST, SPC24, SPC25, SPDL1, SPDYA, SPHK1, SPICE1, SPIN3, SPIN4, SPRY1, SPRY2, SPTBN1, SRD5A1, SRF, SRGAP2C, SRSF10, SRSF3, SRSF5, SRSF7, SS18, SSNA1, SSR3, STAG1, STAG2, STAMBP, STAT1, STAT5B, STIL, STK17B, STK24, STK26, STMN1, STOX1, SUCLG2, SUGT1, SUN2, SV2B, SVIP, SYF2, SYNCRIP, SYNE4, TACC3, TADA3, TAF15, TAF2, TAF9, TAL1, TAOK1, TAOK3, TCERG1, TCF3, TCF7L1, TDG, TDP1, TEDC1, TENT4A, TENT4B, TERF1, TEX14, TFAP2A, TFDP1, TFDP2, TFDP3, TFF3, TGFA, TGFB1, TGFB2, TGFB3, TGIF1, THAP1, THRAP3, TICAM2, TICRR, TIMELESS, TIMP1, TIMP2, TIPE1, TIPIN, TK2, TLE3, TMCC1, TMCO4, TMEM138, TMEM140, TMEM243, TMEM8B, TMOD3, TMPO, TNKS, TNPO1, TNPO2, TOB2, TOM1L1, TOM1L2, TOMM34, TOP1, TOP2A, TOP2B, TOPBP1, TP53, TP63, TP73, TPD52L1, TPR, TPRA1, TPX2, TRA2A, TRAIP, TREX1, TRIAP1, TRIM32, TRIM35, TRIM45, TRIM59, TRIM69, TRIM71, TRIM73, TRIOBP, TRIP13, TRMT2A, TROAP, TSC22D1, TSG101, TSKU, TSN, TTC14, TTC28, TTC31, TTC38, TTF2, TTK, TTLL7, TTN, TTYH1, TUBA1A, TUBA4A, TUBB, TUBB2A, TUBB3, TUBB4A, TUBB4B, TUBD1, TUBG1, TUBG2, TUBGCP2, TUBGCP3, TUBGCP4, TUBGCP5, TUBGCP6, TULP4, TXNDC9, TXNL4A, TXNRD1, TYMS, TYSND1, UACA, UBA3, UBA52, UBB, UBC, UBE2C, UBE2D1, UBE2D3, UBE2E1, UBE2E2, UBE2I, UBE2J2, UBE2S, UBE2T, UBL3, UBR7, UBXN11, UHRF1, UNC5CL, UNG, UQCC1, USB1, USH1C, USP1, USP13, USP16, USP17L2, USP2, USP21, USP22, USP3, USP37, USP44, USP47, USP53, USP6NL, USP8, USP9X, UVRAG, VANGL1, VCAM1, VCL, VCPIP1, VPS25, VPS37C, VPS4A, VPS4B, VPS72, VRK1, VTA1, WAPL, WASL, WDR43, WDR62, WDR76, WDR81, WDR90, WEE1, WEE2, WIPF2, WNT10B, WNT9A, WSB1, WWC1, XIAP, XPC, XPO1, XPO4, XRCC2, XRCC3, YEATS4, YWHAB, YWHAE, YWHAG, YWHAH, YWHAQ, YWHAZ, YY1, ZBED5, ZBTB17, ZBTB7A, ZC3H12D, ZC3HC1, ZCCHC10, ZFX, ZMYM1, ZMYND19, ZNF141, ZNF207, ZNF217, ZNF24, ZNF268, ZNF281, ZNF365, ZNF367, ZNF385A, ZNF414, ZNF521, ZNF587, ZNF593, ZNF655, ZNF830, ZNF852, ZNF98, ZNFX1, ZNHIT2, ZPBP, ZPR1, ZRANB2, ZSCAN5A, ZW10, ZWILCH, ZWINT
Column: 41598_2025_17288_MOESM1_ESM.xlsx-Table_S1_List_of_18_Programmed-Unnamed_11

Genes (203): ABCB6, ABCB7, ABCG2, ACAA2, ACADL, ACADM, ACADS, ACADVL, ACO1, ALAS2, ALOX12, ANXA6, APP, ARF1, ATF2, ATOX1, ATP2A1, ATP2C1, ATP7A, ATP7B, B2M, BAD, BAX, BBC3, BCAP31, BCL2, BCL2L11, BDH2, BID, BLOC1S2, BMF, BMP6, BNIP3, BNIP3L, BTBD9, CAMK2A, CASP8, CCDC22, CCK, COMMD1, CP, CUTC, CYBRD1, DCN, DECR1, DISC1, DYNLL1, DYNLL2, E2F1, ECHS1, ECI1, EIF2AK1, EIF2AK2, EPAS1, EPB42, ERFE, EYA2, F3, FBXL5, FIS1, FLVCR1, FTH1, FTHL17, FTL, FTMT, FXN, GCLC, GCLM, GDF2, GDNF, GZMB, HADH, HADHA, HADHB, HAMP, HEBP2, HEPH, HFE, HIF1A, HJV, HMOX1, HMOX2, HPX, HSH2D, HYAL2, IFI6, IMMT, IREB2, ISCU, KDR, LCK, LCN2, LRRK2, LTF, MAPK8, MCEE, MCU, MCUB, MCUR1, MELTF, MICU1, MICU2, MLLT11, MMUT, MOAP1, MT2A, MT3, MTCH2, MYC, MYOC, NAIF1, NDFIP1, NEO1, NGFR, NMT1, NOL3, NUBP1, P2RX7, PCCA, PCCB, PICALM, PMAIP1, PPP1R13B, PPP2R3C, PPP3CC, PPP3R1, PRKN, PRND, PRNP, RACK1, RAP1GDS1, REXO2, RHAG, RHOT1, RHOT2, RTL10, S100A8, S100A9, SCARA5, SCO1, SCO2, SFN, SFXN1, SFXN2, SFXN3, SFXN4, SFXN5, SLC11A1, SLC11A2, SLC22A17, SLC25A28, SLC25A37, SLC30A1, SLC30A4, SLC30A5, SLC30A7, SLC30A8, SLC31A1, SLC31A2, SLC39A10, SLC39A12, SLC39A13, SLC39A14, SLC39A4, SLC39A5, SLC39A6, SLC39A7, SLC39A8, SLC40A1, SLC46A1, SLC8A3, SLC8B1, SLC9A1, SMAD4, SMDT1, SOD1, SRC, SRI, STEAP1, STEAP2, STEAP3, STEAP4, TF, TFDP1, TFR2, TFRC, TGM2, THEM4, TMC8, TMPRSS6, TP53, TP53BP2, TP63, TP73, TSPO, TTC7A, XIAP, YWHAB, YWHAE, YWHAG, YWHAH, YWHAQ, YWHAZ
Column: 41598_2025_17288_MOESM1_ESM.xlsx-Table_S1_List_of_18_Programmed-Unnamed_12

Genes (305): ACOD1, ACTG1, ADAM17, AGFG1, AIFM1, AKT1, ALG2, ALOX15, APAF1, ARAF, ARHGDIB, ATF2, B4GALNT2, BAG4, BAK1, BAX, BCL2, BFAR, BID, BIRC2, BIRC3, BORCS8-MEF2B, BRAF, BTK, CAD, CAMK2B, CAPN1, CAPN2, CASP1, CASP10, CASP2, CASP3, CASP6, CASP7, CASP8, CASP8AP2, CASP9, CAV1, CD7, CDK11A, CDK11B, CDK2AP1, CEBPA, CFLAR, CHMP1A, CHMP2A, CHMP2B, CHMP4A, CHMP4B, CHMP4C, CHMP5, CHMP6, CHMP7, CHUK, CLTC, CRADD, CREB1, CREBBP, CSNK1A1, CXCL8, CYBB, CYCS, CYLD, DAXX, DEDD, DEDD2, DFFA, DFFB, DIABLO, DNM1L, EGF, EGFR, EIF2AK2, ELK1, EP300, EPHB2, ETFA, ETS1, ETS2, EZR, FADD, FAF1, FAIM2, FAS, FASLG, FASN, FOS, FTH1, FTL, GAS2, GDNF, GLUD1, GLUD2, GRB2, GSN, HDAC3, HMGB1, HOXA7, HRAS, HSP90AA1, HSPB1, IFNAR1, IFNAR2, IFNB1, IFNG, IFNGR1, IFNGR2, IKBKB, IKBKG, IL1A, IL1B, IL33, IRF9, JAK1, JAK2, JAK3, JUN, KCNH4, LMNA, LMNB1, LMNB2, MADD, MAP2K1, MAP2K2, MAP2K3, MAP2K4, MAP2K5, MAP2K6, MAP2K7, MAP3K1, MAP3K10, MAP3K11, MAP3K12, MAP3K13, MAP3K14, MAP3K2, MAP3K3, MAP3K4, MAP3K5, MAP3K6, MAP3K7, MAP3K8, MAP3K9, MAP4K1, MAP4K2, MAP4K3, MAP4K4, MAP4K5, MAPK1, MAPK10, MAPK11, MAPK12, MAPK13, MAPK14, MAPK3, MAPK4, MAPK6, MAPK7, MAPK8, MAPK8IP1, MAPK8IP2, MAPK8IP3, MAPK9, MAPKAPK2, MAPKAPK3, MAPKAPK5, MAX, MDM2, MEF2A, MEF2C, MEF2D, MET, MKNK1, MKNK2, MLKL, MYC, NCS1, NFAT5, NFKB1, NFKB2, NFKBIA, NFKBIB, NFKBIE, NFKBIL1, NLRP3, NR0B2, NRK, NSMAF, NUMA1, PAK1, PAK2, PARP1, PDPK1, PFN1, PFN2, PGAM5, PIK3CA, PIK3CB, PIK3CD, PIK3R1, PIK3R2, PIK3R3, PKN1, PLA2G4A, PPIA, PPID, PPP2CA, PRKCA, PRKCB, PRKCD, PRKCE, PRKCG, PRKCH, PRKCI, PRKCQ, PRKCZ, PRKDC, PSEN1, PSEN2, PTK2, PTPN13, PYCARD, RAC1, RACK1, RAF1, RALBP1, RAPGEF2, RASA1, RB1, RBCK1, RELA, RFC1, RFFL, RIPK1, RIPK3, RNASE1, RNASE3, RNF31, ROCK1, RPS6KA1, RPS6KA2, RPS6KA3, RPS6KA4, RPS6KA5, RPS6KB1, RPS6KB2, SHARPIN, SHC1, SLC19A1, SLTM, SMPD1, SMPD2, SP1, SPATA2, SPTAN1, SQSTM1, SRC, STAT1, STAT2, STAT3, STAT4, STAT5A, STAT5B, STAT6, SYK, TAB1, TAB2, TANK, TGFB1, TGFB2, TGFB3, TGFBR1, TICAM1, TLR3, TLR4, TNF, TNFAIP3, TNFRSF10A, TNFRSF10B, TNFRSF1A, TNFRSF1B, TNFRSF25, TNFRSF6B, TNFSF10, TNFSF12, TNIK, TONSL, TP53, TPX2, TRADD, TRAF1, TRAF2, TRAF5, TRAF6, TRPM7, TUFM, TXN, TYK2, USP21, VDAC1, VDAC2, VDAC3, VPS4A, XIAP, ZBP1
Column: 41598_2025_17288_MOESM1_ESM.xlsx-Table_S1_List_of_18_Programmed-Unnamed_13

Genes (7): CAMP, ELANE, MIA, MMP1, MPO, PADI4, SLC8A1
Column: 41598_2025_17288_MOESM1_ESM.xlsx-Table_S1_List_of_18_Programmed-Unnamed_14

Genes (304): ABL1, ABRAXAS1, ACKR3, ADPRS, AEN, AIFM1, ANKRD1, ANTXR1, APBB1, APEX1, ARID3A, ARTN, ATM, ATR, ATRX, AURKA, BABAM1, BABAM2, BAD, BAG6, BAK1, BATF, BAX, BCL2, BCL2A1, BCL2L1, BCL2L10, BCL2L11, BCL2L12, BCL2L2, BCL3, BCLAF1, BID, BLM, BOK, BRCA1, BRCA2, BRCC3, BRD4, BRSK1, BTG2, CARM1, CASP2, CASP9, CBX8, CCAR2, CCNA2, CCNB1, CCND1, CD44, CD74, CDC14B, CDC25C, CDC5L, CDIP1, CDK1, CDK2, CDK5RAP3, CDKN1A, CDKN1B, CDKN2A, CDKN2D, CEBPG, CEP63, CHEK1, CHEK2, CIDEB, CLSPN, CLU, CNOT1, CNOT10, CNOT11, CNOT12, CNOT2, CNOT3, CNOT4, CNOT6, CNOT6L, CNOT7, CNOT8, CNOT9, CNRIP1, CPAP, CRADD, CRIP1, CRY1, CUL4A, CUL4B, CXCL12, DDB1, DDIT4, DDX39B, DDX5, DEPDC1B, DGKZ, DNAJA1, DTL, DYRK2, E2F1, E2F4, E2F7, EEF1E1, EGFR, ELL3, EP300, EPHA2, ERCC6, ERCC8, EYA1, EYA3, FANCI, FBH1, FBXO31, FBXO5, FEM1B, FGF10, FNIP2, FOXM1, FOXN3, FOXO3, FOXO4, FZR1, GADD45A, GIGYF2, GML, GRB2, GTSE1, H2AX, HIC1, HIPK1, HIPK2, HMGA2, HMGB1, HMOX1, HNRNPK, HSPA1A, HTRA2, IFI16, IKBKE, ING2, ING4, INSL6, KAT5, KDM1A, KDM4D, LRIF1, MAD2L2, MAEL, MAPK14, MAPKAPK2, MCL1, MDM2, MDM4, MGMT, MIF, MLH1, MOAP1, MRE11, MRPS11, MRPS26, MRPS28, MRPS35, MRPS9, MSH2, MSH6, MSX1, MUC1, MYC, MYO6, NACC2, NBN, NDRG1, NEK11, NEK6, NFATC4, NKX3-1, NPAS2, NPM1, NSMCE1, NSMCE4A, NUDT16, NUPR1, OGG1, PARP1, PAXIP1, PCBP4, PCNA, PGAP2, PHLDA3, PIAS4, PIDD1, PIK3R1, PLA2R1, PLAGL1, PLK1, PLK2, PLK3, PLK5, PMAIP1, PML, PNKP, POLB, POLD1, POLD2, POLD3, POLD4, POLR1A, POLR1B, PPP2R5C, PRKCD, PRKCG, PRKDC, PRMT1, PRPF19, PYCARD, RAD18, RAD9A, RBBP8, RBL2, RBM38, RBX1, REXO2, RFC1, RFC2, RFC3, RFC4, RFC5, RFWD3, RGCC, RIF1, RINT1, RNASEH2B, RNF146, RNF168, RNF8, RPA1, RPA2, RPA3, RPS27A, RPS27L, RPS3, RPS6KA6, S100A9, SERPINA2, SETMAR, SFN, SFRP2, SHISA5, SIRT1, SKIL, SLC19A1, SLF1, SLF2, SMC1A, SNAI1, SNAI2, SNW1, SOX4, SP100, SPIDR, SPRED1, SPRED2, SYF2, TAF9, TAF9B, TAOK1, TAOK2, TAOK3, TFAP4, TFDP1, TFDP2, THOC1, THOC5, TIGAR, TMEM109, TMEM161A, TNF, TNFRSF1A, TNFRSF1B, TOPORS, TP53, TP63, TP73, TPT1, TRIAP1, TRIM28, TRIM32, UBA52, UBB, UBC, UBE2B, UBE2N, UBE2V2, UIMC1, USP1, USP10, USP28, USP32, USP47, WAC, WNT1, XPA, ZBTB32, ZNF385A
Column: 41598_2025_17288_MOESM1_ESM.xlsx-Table_S1_List_of_18_Programmed-Unnamed_16

Paper: PMC12391563 (part 2 of 3)
